Paper: PMC2996991
Gene lists read by software from the paper's tables and supplementary files (Rummagene). Names were converted to human gene symbols, whatever the organism studied; row order is not kept.

Column: 1471-2164-11-495.nxml--Gene_Symbol
Caption: a method to assign endothelial cell signatures to genes identified after gene profiling studies [**4**]  Endothelial cell data filteringEMP1CD74MYCT1CCL20LCP1HLA-DPB1PGDGSTO1LTA4HFABP4RGS1CAP1MGST1CD44
Genes (15): ANK2, ATOH8, C1QTNF1, CLEC3B, COL8A1, CXCL12, IGSF21, ITIH5, LAMA1, NDNF, PLXNA2, PPDPFL, SPOCK1, TCF21, WNT2B

Column: 1471-2164-11-495.nxml--Gene
Genes (14): CAP1, CCL20, CD44, CD74, EMP1, FABP4, GSTO1, HLA-DPB1, LCP1, LTA4H, MGST1, MYCT1, PGD, RGS1
